Paper: PMC8686393
Source: Rummagene, which extracts columns of genes from supplementary tables. Genes are given as human symbols even where the study used another organism, and not in the table's order.

Column: 42523_2021_146_MOESM2_ESM.docx-0-African_Elephants
Caption: fecal samples were used to quantify concentrations of reproductive and metabolic hormones (see Table **2**)  Additional file 2. Additional figures and tables
Genes (5): BRD2, CD4, PLOD1, PRL, SLC25A5
